Paper: PMC9426548 (part 1 of 3)
Gene lists read by software from the paper's tables and supplementary files (Rummagene). Names were converted to human gene symbols, whatever the organism studied; row order is not kept.

Column: Table1.xlsx-Black-gene
Caption: Click here for additional data file
Genes (758): A1BG, ABCA5, ABCB10, ABHD6, ABTB2, ACADSB, ACBD3, ACD, ACKR4, ACOT8, ACTL10, ADAMTS17, ADAMTS7, ADAP1, ADCY8, ADGRB2, ADRA1B, ADRA1D, AGAP4, AGPAT2, AGTPBP1, AGTRAP, AHCY, ALG12, ALKBH6, ALPK1, AMER1, ANAPC10, ANAPC15, ANGPTL4, ANKDD1A, ANKRA2, ANKRD11, ANKRD24, ANKRD28, ANKRD29, ANKS6, ANTKMT, APC, APOBEC3F, AQP5, ARF5, ARHGAP12, ARHGAP4, ARHGAP42, ARHGDIG, ARID2, ARID5B, ARIH1, ARL1, ARL6IP4, ARRDC3, ARSA, ARTN, ATE1, ATOH7, ATP11C, ATXN7, AURKAIP1, AVEN, B3GAT2, B3GAT3, B3GNT9, B4GALNT4, BAD, BAIAP2L2, BANF1, BAZ2B, BBOF1, BCAR1, BCL7C, BCLAF3, BCOR, BEGAIN, BLOC1S1, BRMS1, BSG, BTAF1, BTBD19, BTBD2, BUD31, C19orf81, C1orf122, C5orf46, CAMKMT, CAMSAP1, CAMTA1, CAND1, CAPN7, CAPS, CARD16, CASD1, CASP8AP2, CBX3, CCDC112, CCDC136, CCDC146, CCDC71, CCDC85B, CCDC86, CCDC93, CCL7, CCNJL, CD151, CD59, CDC14B, CDC16, CDH15, CDIP1, CDKN1B, CELF3, CELSR1, CENPC, CENPM, CEP131, CEP164, CEP290, CEP44, CFAP100, CHAF1A, CHIC1, CHMP2B, CHST13, CIMIP2B, CISD3, CITED4, CKLF, CLHC1, CLMB, CLPB, CNN3, CNOT7, COA4, COA8, COMMD4, COMMD9, COMT, COMTD1, COPG1, COX17, COXFA4L2, CRIPT, CRISPLD1, CRYGS, CRYZL1, CSF2, CSPG4, CST4, CTU2, CUL2, CUL7, CXCR5, CXorf38, CYBA, DBN1, DDA1, DDRGK1, DDX49, DDX5, DDX50, DDX51, DEF8, DHFR2, DHPS, DIO3, DIRAS3, DLK2, DMXL1, DMXL2, DNAJB2, DNAJB8, DNAJB9, DNLZ, DOCK11, DOHH, DOK1, DOK3, DPCD, DPH3, DPP7, DPY19L2, DPY19L3, DRC12, DSPP, DVL3, DYNC2I2, DZANK1, E2F5, E2F8, EBLN2, EDF1, EDN2, EEF1D, EEIG2, EFHB, EIF1AD, EIF3G, EIF4EBP1, ELMO1, ELOB, EML6, EMP1, EMSY, EPG5, EPO, ETHE1, EXOSC4, FAAP100, FABP6, FAM174C, FAM181B, FAM221A, FAM222A, FAM3A, FAM76A, FANCL, FBXL18, FBXL2, FDX1, FDX2, FDXR, FGF18, FKBP2, FKTN, FLCN, FNDC3A, FOLR3, FTHL17, FUNDC1, FUOM, FXYD5, GAA, GABPB2, GABRB3, GADD45GIP1, GALNT12, GALNTL6, GALR2, GCFC2, GDF11, GET3, GFER, GFI1B, GFUS, GID4, GORAB, GOSR2, GPR20, GPR39, GPR68, GPRIN1, GPT, GPX1, GRM8, GSAP, GSTP1, H1-5, HACD1, HACE1, HAMP, HEATR5A, HECTD2, HIBCH, HNRNPA3, HOXA7, HPDL, HR, HSF1, HSPBP1, HSPG2, HYI, IFT80, IFT81, IGFLR1, IKZF2, IL17F, IL17RC, IL27RA, IL9R, IMMP2L, IMP4, INF2, INKA1, INPP5F, INTS6L, ISOC1, ITGBL1, ITLN1, ITPR2, ITPR3, JAK2, JMJD1C, JMJD4, JMY, JOSD2, JUNB, KCNE1, KCNIP3, KCNN4, KCTD18, KDM6B, KIF1A, KIN, KLHL14, KLHL15, KLHL20, KLK4, KLRF1, KNOP1, KPLCE, KRT3, KRT77, KRT79, L1CAM, LACC1, LAMTOR2, LAMTOR4, LANCL3, LCA5, LCN1, LCN8, LENG1, LFNG, LGALS3, LIME1, LMBRD2, LOC728743, LOC730098, LPA, LPIN2, LRFN4, LRP10, LRP5, LSM7, LTN1, LY6H, LYRM4, LZTFL1, MACIR, MAGI3, MAN2C1, MAOB, MAP3K7, MAP4K3, MAPDA, MBTD1, MCPH1, MDFI, MED28, MEF2A, METRN, MIA, MIA2, MIF, MLLT3, MLST8, MLXIPL, MMAB, MMP17, MMP24OS, MPND, MPST, MRAP, MRPL12, MRPL14, MRPL2, MRPL21, MRPL22, MRPL23, MRPL36, MRPL4, MRPL43, MRPL48, MRPL55, MRPS18A, MRPS2, MRPS23, MRPS26, MRPS28, MRPS34, MSI2, MSX2, MTG2, MVD, MYBL2, MYL4, MYRF, NAA10, NACC1, NAPRT, NARS2, NAT16, NBDY, NBPF3, NCBP2AS2, NCLN, NCS1, NDUFAF8, NDUFS4, NDUFV1, NFKBIB, NHLRC2, NHLRC3, NICOL1, NKAIN4, NLE1, NLRX1, NMB, NME3, NME4, NOC4L, NOL12, NOP53, NOS2, NOSIP, NOXA1, NPEPL1, NSD3, NSUN7, NTHL1, NTMT1, NUDT1, NUDT14, NUDT18, NUDT2, NUTF2, NXPE3, ODF2, OGFOD3, OGG1, OPA3, P2RY6, PABPC4L, PABPN1, PAEP, PAF1, PAFAH1B3, PAM16, PAQR4, PARD6A, PAXIP1, PCDHB16, PCDHB3, PCP2, PCSK6, PDAP1, PDCD4, PDE1A, PDIK1L, PELI3, PES1, PET100, PEX1, PEX16, PFDN5, PGAM5, PGAP1, PGF, PHB1, PIAS4, PIGH, PIGN, PIGQ, PIGU, PIN1, PIP5KL1, PLCH2, PLD4, PLEKHA7, PLEKHG1, PLEKHH2, PLEKHH3, PLXNA4, PMVK, PNISR, PNN, POC1B, POGLUT3, POLD2, POLE4, POLR2F, POLR2L, POP7, PPARGC1B, PPDPF, PPM1D, PPP1R14B, PPP1R3D, PQBP1, PRELID1, PREX2, PRIMPOL, PRKAG2, PRLH, PRLR, PRMT2IP, PRMT6, PROC, PRTFDC1, PSD4, PSENEN, PSME3, PSMF1, PTDSS2, PTPN23, PTRH1, PUF60, PUSL1, PYCARD, PYCR3, QTGAL, RAB33B, RAB7B, RABAC1, RALGPS2, RALY, RAPGEF4, RASD2, RBBP6, RBM17, RBM41, RCAN1, RCHY1, REEP6, REG3G, RELCH, REV3L, RGS14, RGS2, RGS7BP, RIN1, RIPK2, RNF38, RNFT1, ROBO1, ROMO1, RORB, RPGRIP1L, RPL36, RPP25, RPS19BP1, RPS24, RPS6KB2, RRAS, RRM2B, RRP7A, RTL5, RTL8A, RTN4R, RTN4RL1, RXRA, RXRG, S100A13, S100A6, S100PBP, SAC3D1, SACK1F, SART1, SCAF4, SCAMP4, SCAND1, SCARB2, SCGB3A1, SCN2B, SDC3, SEC14L4, SECISBP2L, SEPHS1, SEZ6L2, SGF29, SHARPIN, SHLD1, SHMT2, SHPRH, SIL1, SIRPB2, SIRT1, SIVA1, SLC10A3, SLC18B1, SLC19A1, SLC20A2, SLC25A10, SLC27A4, SLC33A2, SLC35C1, SLC39A4, SLC67A1, SLF2, SLX9, SMAD1, SMPD2, SMPDL3A, SNAP29, SNRPD2, SNX13, SNX24, SOCS5, SOD2, SOX12, SPAG8, SPATA2L, SPATA31E1, SPATA33, SPATC1L, SPI1, SPMIP1, SPMIP10, SPRYD7, SPSB2, SRARP, SREK1, SRGN, SRSF10, SRSF11, ST3GAL2, ST8SIA5, STOML1, STOML2, STX4, SUMO3, SUPT20H, SUPT3H, SURF2, SYT17, TACR1, TACSTD2, TAF12, TAF9B, TBL3, TBXA2R, TCEANC, TCF25, TEDC1, TELO2, TEX264, TFDP1, TFEB, TFPT, TFR2, TH, THAP1, THAP10, THAP2, THAP6, THAP7, THEM6, THOP1, TIGD5, TLE4, TM2D1, TM4SF20, TMEM101, TMEM11, TMEM160, TMEM168, TMEM187, TMEM205, TMEM219, TMEM243, TMEM256, TMEM63A, TMF1, TNFRSF10C, TNFRSF11B, TNPO2, TNXB, TOGARAM1, TPH1, TRAK2, TRAPPC11, TRAPPC2L, TRAPPC5, TRARG1, TRIB3, TRIM23, TRIML2, TRMT11, TRNAU1AP, TRPM4, TSKS, TSPO, TSSC4, TSSK2, TSSK6, TTBK2, TUBA4A, TUBA4B, TUSC2, TUT1, TWIST2, TXNDC16, UBE2E2, UBIAD1, UBL3, UBTD1, UBTF, UBXN1, UBXN6, UPRT, UQCC3, USE1, USP36, UTF1, VCX2, VPS13C, VPS28, VPS51, VPS9D1, VTI1B, WASF3, WDFY2, WDR18, WFDC2, WNT10A, WSB1, WWP1, YDJC, YIF1A, YJU2, ZBTB32, ZC3H3, ZDHHC21, ZFP69, ZFTRAF1, ZKSCAN7, ZMAT5, ZMYND8, ZNF138, ZNF180, ZNF195, ZNF207, ZNF223, ZNF273, ZNF300, ZNF320, ZNF41, ZNF514, ZNF518A, ZNF519, ZNF524, ZNF550, ZNF576, ZNF585B, ZNF593, ZNF621, ZNF623, ZNF644, ZNF675, ZNF680, ZNF718, ZNF738, ZNF75A, ZNF775, ZNF777, ZNF786, ZNHIT1, ZNRD2

Column: Table1.xlsx-Blue-gene
Caption: Click here for additional data file
Genes (1263): AASDH, AASDHPPT, ABCA1, ABCA13, ABCA7, ABCB6, ABHD13, ABHD14B, ABHD17A, ABHD18, ABHD5, ABHD8, ABI1, ACAP1, ACAP2, ACOT13, ACTR1A, ACTR1B, ACTR3C, ACTR6, ACVR1, ACVR1C, ACYP1, ADAMTS10, ADAT2, ADCY7, ADGRD2, ADGRG6, ADIRF, ADO, ADRA2C, AFAP1, AFG2A, AFG2B, AGO3, AHR, AIRIM, AKAP11, AKR1C1, ALAS1, ALDH1A3, ALDH1B1, ALDH4A1, ALG10, ALG14, ALG6, ALKBH4, ALKBH7, ALKBH8, ALS2, AMACR, AMD1, ANG, ANKHD1, ANKRD12, ANKRD13C, ANKRD16, ANKRD36, ANKRD39, ANKRD50, ANKS3, AP1AR, APAF1, APEH, APOO, ARHGAP21, ARHGAP5, ARHGEF7, ARID4A, ARL13B, ARL15, ARL2, ARL4C, ARL5B, ARL6IP6, ARMC10, ARMCX5, ARRB1, ARRDC4, ASAH2B, ASAP1, ASAP2, ASCC3, ASMTL, ATF1, ATG16L1, ATG16L2, ATG7, ATL2, ATP2B1, ATP5F1D, ATP5MC2, ATP5ME, ATP6V1A, ATP7A, ATP8A2, ATPAF2, ATXN1, B3GALNT1, B3GNT2, B3GNT8, BACH1, BAG1, BAG4, BAG5, BARX1, BAX, BBS12, BBX, BCAT2, BCKDK, BCLAF1, BET1, BIRC6, BLM, BLTP1, BLVRB, BLZF1, BMPR1B, BNIP3L, BOD1L1, BOLA1, BORCS8, BRCC3, BRD10, BRI3, BRWD3, BTBD6, BTG1, BUB3, C10orf88, C11orf21, C11orf96, C12orf57, C15orf40, C18orf21, C1D, C3orf52, C4orf33, C5orf24, C6orf120, C6orf136, C6orf15, C7orf57, C9orf72, CA4, CAAP1, CACNA1G, CACNB2, CALML4, CAMK2G, CAMTA2, CAPZA2, CARD19, CARNMT1, CASK, CASP1, CASP7, CASTOR1, CAVIN3, CBLL1, CBR3, CCDC117, CCDC122, CCDC14, CCDC142, CCDC18, CCDC186, CCDC28B, CCDC6, CCDC68, CCDC88A, CCDC91, CCDC92, CCL20, CCN6, CCNT2, CCR10, CCSER2, CD19, CD1A, CD2AP, CD80, CDC34, CDC42EP5, CDC50A, CDK16, CDKN2AIP, CEBPD, CEBPZOS, CEMIP, CEMIP2, CENPI, CEP135, CEP19, CEP192, CEP76, CEP83, CEP97, CERS6, CES2, CFAP44, CFTR, CHAC2, CHD2, CHD6, CHM, CHMP6, CHORDC1, CHRNB1, CHST15, CHUK, CIAO2B, CIART, CIB2, CILK1, CINP, CISD2, CKB, CLDN12, CLIP4, CLPP, CMTR2, CNNM4, CNOT6L, COBLL1, COG6, COMMD1, COPA, COPS9, COQ6, COX14, COX5B, COX6B1, CPA6, CPEB2, CPNE3, CPNE8, CPOX, CPPED1, CPTP, CRACR2B, CREBZF, CRELD1, CRIP1, CRLF1, CRTAC1, CRYZ, CSNK1A1, CTBS, CTDSPL2, CTNS, CUEDC2, CUL4B, CX3CL1, CXCL3, CYB5R1, CYC1, CYP11A1, CYP24A1, CYTH2, D2HGDH, DBP, DCAF12, DCAF16, DCAF4L1, DCAF5, DCK, DCP2, DCPH1, DCTN4, DCUN1D4, DCXR, DDAH2, DDIT3, DDX52, DDX60L, DEAF1, DEGS1, DENND2A, DERL3, DEXI, DHRS7B, DHX33, DHX36, DICER1, DIPK2A, DLL1, DLX1, DMPK, DMRT1, DNA2, DNAAF2, DNAH14, DNAJB14, DNAJC15, DNAJC3, DNAJC6, DNAJC7, DNAL1, DNM3, DOCK7, DOCK9, DPPA2, DUS4L, DUSP23, DVL1, DYNC2LI1, DYNLRB2, DYNLT3, DYRK1B, EAF1, ECI1, ECSIT, EDEM3, EDNRA, EEF1AKMT2, EFHC1, EGFL7, EHF, EHHADH, EIF1AX, EIF2AK3, EIF3C, EIF3K, ELOC, ELOVL6, ELOVL7, ELP5, EMC1, EMC9, EML4, ENDOG, ENOSF1, ENTPD7, EPHB6, EPHX1, EPHX4, EPOR, ERCC1, ERI1, ERI2, ERN1, ERRFI1, ESM1, ESRRA, ETAA1, ETFB, ETS1, ETV2, EXOC7, EXOC8, EXOSC1, FABP2, FADS2, FAH, FAHD1, FAHD2A, FAM111A, FAM117B, FAM135A, FAM161A, FAM174B, FAM3C, FAM76B, FAM89B, FANK1, FASTKD2, FAT1, FBF1, FBXL4, FBXO16, FBXO22, FBXO33, FBXO8, FBXO9, FBXW2, FBXW5, FCF1, FCN1, FCRL2, FEM1C, FETUB, FGD6, FGFR2, FGR, FHOD1, FIGNL1, FIS1, FLVCR1, FMC1, FNIP2, FOXK1, FOXO4, FOXRED1, FOXS1, FPGT, FRMD4B, FRMD5, FRMD6, FUBP3, FUNDC2, FUT2, FXR1, FYRD1, FZD5, GABPA, GAD1, GALNT1, GALNT13, GALT, GART, GATB, GCA, GCAT, GCDH, GCH1, GCHFR, GDAP2, GDI2, GDPD5, GEM, GEMIN2, GIGYF2, GIMAP1, GJA3, GK, GLCE, GLDC, GLOD4, GMCL1, GNA11, GNB4, GNG7, GNPDA2, GOT1L1, GPALPP1, GPANK1, GPBP1L1, GPCPD1, GPI, GPR158, GPR160, GPR4, GPS2, GPX4, GRAMD1B, GRAMD2B, GRAMD4, GRHL1, GRHPR, GRPEL2, GRTP1, GSDMB, GSTK1, GSTT1, GSTT2, GSTZ1, GTF3C3, GTPBP6, GUCD1, GUF1, H1-2, HAGH, HAPSTR1, HAUS3, HAUS7, HAX1, HBS1L, HCFC1R1, HCFC2, HDAC11, HDAC5, HDDC2, HDIP1, HEBP2, HECTD1, HERC4, HEXD, HINT2, HIVEP1, HLTF, HMGB4, HMGCS1, HNRNPDL, HOGA1, HOOK2, HORMAD1, HOXD8, HP1BP3, HPS3, HRCT1, HRH1, HS2ST1, HS3ST1, HS3ST6, HS6ST2, HSD17B14, HSPA13, HSPA4L, HSPB1, HTATSF1, HYCC2, IDH3G, IDS, IFITM10, IFTAP, IGFBP3, IGFN1, IL13RA2, IL1A, ILDR1, IMPA2, IMPACT, INHA, INPP5A, INTS2, IPMK, IPO13, IRAK2, IREB2, IRF2, ISYNA1, ITGA9, ITGB1, ITIH3, JHY, JRKL, KBTBD6, KBTBD8, KCNG3, KCTD3, KDSR, KEAP1, KGD4, KIAA1755, KIDINS220, KIF13A, KIF1C, KIF2A, KIFAP3, KLHDC9, KLHL2, KLHL21, KLHL28, KRABD1, KRAS, KRT31, KRT33A, KY, KYAT3, L3MBTL3, LACTB, LAMC3, LCOR, LGALS1, LGALS8, LGR4, LGR6, LHFPL1, LILRA2, LIMS1, LIN37, LIN52, LIN7B, LIN9, LINGO1, LINS1, LIPE, LMO4, LMTK2, LNPK, LNX2, LONP1, LOXL4, LRBA, LRFN3, LRIF1, LRIG3, LRMDA, LRP12, LRP3, LRPPRC, LRRC27, LRRC31, LRRC57, LRRC69, LRRC8B, LRRC8C, LRRCC1, LRRK1, LSM10, LSM11, LSM4, LUZP1, LY75, LYRM2, LYSMD3, MACC1, MACF1, MAF1, MAGEE1, MAN1A1, MAN2A1, MAP4K4, MAP4K5, MAP6D1, MAP7D3, MAPK8, MAPK8IP2, MAPKAPK3, MARCHF2, MATCAP2, MATR3, MBD6, MBIP, MCM3AP, MCM9, MCRIP2, MCTP2, MDH2, MDM2, MDN1, MED14, MED17, MED23, MED6, MED8, MEGF8, MEGF9, METTL22, METTL4, MFAP3, MFSD6, MGA, MGARP, MGLL, MGMT, MIB1, MICOS13, MIDN, MIEF2, MIF4GD, MINDY2, MINPP1, MITD1, MLPH, MMD, MOB1A, MOB1B, MORC3, MORN2, MPHOSPH9, MRM3, MRPL24, MRPL34, MRPL37, MRPL38, MRPL40, MRPL41, MRPL46, MRPL58, MRPS15, MRPS18B, MRPS7, MRPS9, MSL2, MSRB2, MSS51, MT1E, MT1F, MT1G, MT1H, MT1X, MTCL1, MTIF3, MTM1, MTMR2, MTPAP, MUC1, MYH13, MYH15, MYL10, MYO3B, MYO5B, MYSM1, N4BP2, N4BP2L2, NAA15, NAA16, NAA25, NAA38, NABP1, NAF1, NAPB, NAPEPLD, NAT1, NAV3, NBPF20, NCBP3, NCK1, NCOA3, NDUFA11, NDUFA13, NDUFA2, NDUFA3, NDUFA7, NDUFAF3, NDUFAF5, NDUFAF6, NDUFB10, NDUFB11, NDUFB6, NDUFB7, NDUFS7, NDUFV3, NECAB3, NEDD1, NEDD4L, NEIL2, NELL2, NEMF, NET1, NFAT5, NFATC2IP, NFE2L3, NFIX, NFU1, NFXL1, NHS, NINJ1, NINJ2, NIPSNAP3A, NOM1, NPAT, NPL, NPNT, NQO2, NR2F6, NRBF2, NRIP1, NRXN2, NT5C3A, NTAN1, NTNG2, NUDCD1, NUDT11, NUDT22, NUDT5, NUDT6, NUMB, NUP160, NUP58, NUPR1, NUS1, OAZ2, OAZ3, OBSL1, ODAD4, OGA, OPLAH, OR7D2, OSBP, OSCP1, OSGIN1, OST4, OSTM1, OTUD3, OTUD6B, OXR1, P2RY1, P2RY2, PABIR2, PACSIN3, PAFAH1B1, PAG1, PAK2, PAN3, PANK4, PAQR3, PARG, PATZ1, PCBD2, PCBP4, PCDH17, PCIF1, PCYOX1, PDE12, PDGFC, PDLIM2, PDS5A, PDSS1, PELI1, PELP1, PEMT, PEX10, PEX7, PGGT1B, PGK1, PGP, PHC3, PHF14, PHF19, PHGDH, PHLDB2, PHPT1, PI4KA, PIGA, PIGB, PIGX, PIGZ, PIK3CA, PIK3CB, PIKFYVE, PINK1, PITX1, PKIB, PKN3, PLA2G15, PLA2G4F, PLCXD2, PLD1, PLEKHA8, PLS1, PLSCR1, PNPLA2, PNPLA4, POLD3, POLQ, POLR2B, POLR2I, POLR2J, POLR3K, POMGNT1, POMT1, POP1, PPAT, PPIL4, PPIP5K2, PPM1J, PPP1R14A, PPP1R16A, PPP1R2, PPP4R3A, PPP4R3B, PPP4R3C, PRKD3, PRKX, PROK2, PRPF39, PRPSAP2, PRRG1, PRRG2, PRRT2, PSD3, PSMD8, PSMG4, PSTPIP1, PSTPIP2, PTER, PTH2R, PTK2, PTP4A1, PTPN12, PTPN2, PTPRE, PTPRR, PYDC1, R3HCC1, RAB14, RAB18, RAB23, RAB37, RABGAP1L, RAD23A, RAD23B, RADX, RAMP1, RANBP17, RANBP2, RANGRF, RAPGEF6, RARA, RASAL2, RASAL3, RASGRP2, RASIP1, RASSF6, RB1, RBAK, RBBP4, RBM25, RBM33, RBM38, RDX, RECQL, REM1, REPS1, RESF1, REST, RFX7, RGS1, RGS9BP, RICTOR, RIF1, RINT1, RIOK3, RITA1, RLIM, RMP64, RNASEH2C, RND1, RND3, RNF103, RNF128, RNF135, RNF138, RNF145, RNF182, RNF212B, RNGTT, RO60, ROGDI, RPL10L, RPS6KB1, RSBN1, RTKN2, RTN3, RTN4, S100A4, SAMD8, SAMTOR, SAXO6, SC5D, SCAF11, SCAF8, SCD5, SCMH1, SCN2A, SCRIB, SCRN2, SCYL2, SDHAF4, SDHB, SEC23IP, SEC24A, SEC24D, SEL1L, SEPSECS, SERPINA3, SERPINB5, SERTAD2, SETD5, SFXN3, SGMS1, SGMS2, SH3RF1, SH3YL1, SHC2, SIGIRR, SIGLEC10, SIPA1L1, SIRAL2, SKIC3, SKIL, SLC12A2, SLC12A6, SLC22A15, SLC25A11, SLC25A21, SLC25A30, SLC30A10, SLC30A4, SLC35D1, SLC35F5, SLC36A4, SLC38A6, SLC38A9, SLC39A10, SLC39A8, SLC44A1, SLC44A2, SLC6A16, SLC6A8, SLC9D1, SLIRP, SMAD5, SMARCC2, SMC5, SMIM10L2A, SMUG1, SMYD2, SNCA, SNRNP200, SNRNP25, SNRNP35, SNRPB2, SNX10, SNX14, SNX16, SNX30, SOCS3, SOCS6, SPACA9, SPAG9, SPAST, SPATA20, SPATA6L, SPDL1, SPDYE2, SPIDR, SPOPL, SPPL2B, SPRED1, SPRTN, SPSB1, SPSB3, SPTSSA, SQLE, SRBD1, SRFBP1, SS18L1, SSBP4, SSC5D, SSH1, SSR3, ST18, ST3GAL1, ST6GALNAC4, ST6GALNAC6, ST8SIA1, STAG2, STAM, STARD4, STEAP3, STK25, STK26, STK39, STMP1, STN1, STON1, STRN3, STXBP1, STXBP5, SUCO, SUDS3, SULT1A1, SUSD3, SWI5, SYK, SYT8, TAF1B, TAF1D, TAF3, TAF5, TANC1, TASOR2, TBC1D17, TBC1D32, TBL1XR1, TC2N, TCERG1, TCFL5, TCN2, TCP11L2, TDRP, TENT2, TFF3, TGDS, THAP5, THEMIS, THNSL2, THYN1, TIFA, TIMM13, TIMM44, TLE5, TMA16, TMEFF2, TMEM117, TMEM120A, TMEM121, TMEM129, TMEM150A, TMEM161B, TMEM165, TMEM245, TMEM254, TMEM260, TMEM267, TMEM37, TMEM65, TMEM91, TMLHE, TNFAIP3, TNFRSF10B, TNFRSF10D, TNFRSF21, TNFSF11, TNFSF14, TNIP3, TNNI3, TNNT2, TNPO1, TOB2, TOM1, TOX, TP53BP2, TP53I11, TP53INP1, TPPP3, TRAPPC12, TRAPPC6A, TRAPPC6B, TRAPPC9, TRDMT1, TRIB2, TRIM13, TRIM2, TRIM36, TRIM7, TRIP10, TRIQK, TRMT10A, TRPM7, TRPT1, TRRAP, TRUB1, TSEN15, TSPAN33, TSPAN4, TSPAN6, TST, TSTD1, TTC13, TTC17, TTC39B, TUBGCP4, TUG1, TUSC3, TUT7, TWF2, TXNDC9, UBA6, UBE2G2, UBE2K, UBE3D, UBL7, UBTD2, UCKL1, UGDH, UGT3A1, ULK2, UMAD1, UPF3B, UQCC5, UQCR10, UQCR11, UQCRC1, UQCRQ, USP31, USP46, USP6NL, UST, UXT, VAMP5, VASN, VCF2, VCPKMT, VEPH1, VMO1, VMP1, VNN1, VPS50, VPS8, VTA1, WASF1, WBP4, WDFY1, WDHD1, WDR11, WDR13, WDR20, WDR25, WDR86, WDR89, WEE1, WLS, WNT2B, WNT5A, WNT6, WRN, WTAP, WTIP, XPNPEP2, YIPF4, YIPF5, YOD1, YPEL3, YPEL4, ZAP70, ZBED1, ZBED11, ZBED4, ZBED8L, ZBTB11, ZBTB21, ZBTB41, ZBTB42, ZCCHC10, ZCCHC2, ZCCHC9, ZDBF2, ZDHHC11, ZFAND1, ZFC3H1, ZFHX4, ZFP37, ZFYVE16, ZKSCAN1, ZKSCAN5, ZNF112, ZNF124, ZNF141, ZNF217, ZNF232, ZNF236, ZNF277, ZNF280C, ZNF326, ZNF34, ZNF358, ZNF365, ZNF431, ZNF468, ZNF511, ZNF518B, ZNF554, ZNF569, ZNF587B, ZNF600, ZNF624, ZNF654, ZNF655, ZNF670, ZNF678, ZNF688, ZNF700, ZNF747, ZNF776, ZNF780A, ZNF789, ZNF827, ZNF850, ZNF875, ZNHIT6, ZNRF1, ZNRF3, ZSCAN30, ZSCAN31, ZSWIM6, ZSWIM7, ZUP1

Column: Table1.xlsx-Brown-gene
Caption: Click here for additional data file
Genes (148): ADA2, ADAP2, ADGRE5, AKNA, ALOX5AP, AOAH, APOC1, APOE, APOL3, ARHGAP30, ARHGAP45, ARHGDIB, BTLA, C1QA, C1QB, C1QC, C1R, C1orf162, C3AR1, CCDC138, CCL5, CCL8, CCR1, CCR7, CCRL2, CD14, CD163, CD1D, CD27, CD300A, CD37, CD3D, CD3G, CD48, CD52, CD53, CD72, CD8B, CFHR4, CHIT1, CIITA, CMKLR1, CORO1A, CSF1R, CSF2RA, CST7, CYBB, DLX5, DOCK2, DOK2, DRAM2, EMILIN2, FBP1, FCER1G, FERMT3, FGL2, FMNL1, GMFG, GNLY, GZMH, HCK, HCST, HLA-DMA, HLA-DMB, HLA-DPA1, HLA-DPB1, HLA-DQB2, HLA-DRA, ICAM1, ICAM3, IL10RA, IL12RB1, IL21R, IL4I1, ITGB2, KCNK1, KICS2, KLRB1, KLRC3, LAPTM5, LCK, LGALS2, LILRB2, LYSMD2, LYZ, MAOA, MAP4K1, MILR1, MPEG1, MS4A4A, MS4A6A, MYO1F, MZB1, NAAA, NCOR2, NKG7, NLRC4, NR1H3, P2RY8, PACSIN1, PLAAT4, PNPLA3, PREX1, PSAP, PSMB10, PTGER2, PTPN6, PVRIG, RNASE6, SAMD12, SASH3, SDHAF3, SDSL, SECTM1, SELPLG, SEPTIN1, SERPINA1, SERPING1, SIGLEC1, SLA, SLAMF8, SLC7A7, SLC8A1, SLCO2B1, STING1, STK10, SYNE4, TASL, TBC1D10C, THEMIS2, TIGIT, TLR4, TMEM140, TMEM176A, TMEM176B, TNFRSF14, TNFRSF1B, TNFSF13, TNFSF8, TRAF3IP3, TRPV2, TYROBP, UBASH3A, UPK1B, VASH1, VAV1, ZNF804A, ZNF831

Column: Table1.xlsx-Cyan-gene
Caption: Click here for additional data file
Genes (223): ABRAXAS1, ABTB3, ACADM, ACP5, ACSL6, ADH1A, AHCYL1, ARHGAP44, ARHGEF4, ARMCX4, ATP2A2, AUH, BASP1, BAZ1A, C19orf33, CA12, CALML3, CAPG, CARD6, CASP4, CCND1, CD24, CDCP1, CDH3, CDK7, CDKN1A, CDS1, CELSR2, CGRRF1, CKAP4, CLCA2, CMAS, CMBL, CMC1, COXFA4L3, CRYBG1, CSRP2, CSTA, CTSC, CTXN3, CYP26B1, CYP39A1, CYP7B1, DENND11, DENND2D, DHCR24, DHTKD1, DMAC1, DNAJB1, DNAJC21, DSC3, DSP, DUSP14, DUSP5, DZIP3, EBPL, EEIG1, EFNA4, ELF4, EPHA2, EPS8L2, ERMP1, ESRP1, FABP5, FAM110C, FBXL17, FERMT1, FGFBP1, FGFR3, FIGN, FOCAD, FOXO6, FRA10AC1, FXN, G6PD, GJB2, GJB3, GJB5, GJB6, GNA15, GPRC5A, HACL1, HOOK1, HOXB3, HPSE, HSF2, HSPA9, HSPB9, IL20RB, ILDR2, IMMP1L, INAVA, IPO5, IPPK, IRF6, KCNK6, KCTD1, KDM7A, KLC3, KLHL27, KPNA5, KRT14, KRT15, KRT16, KRT5, KRT6A, KRT6B, LAD1, LIPT1, LPAR5, LRRC37A2, LYRM7, MAL2, MAPK1, MARK2, MAVS, METTL21A, MICALL1, MIMS1, MN1, MOXD1, MREG, MRS2, MSTN, MTRES1, MYC, MYO6, NFKBIZ, NHSL1, NIBAN2, NMRAL1, NMU, NNT, NOD2, ORMDL2, OSGEPL1, OSTF1, PAK6, PAQR9, PERP, PGM2, PHLDA1, PIM1, PITPNM3, PKP3, PLA2G12A, PLPP6, PPP1R13L, PPP1R3E, PPP4C, PROM2, PRRC1, PRSS8, PTGR2, RALA, RAVER2, RHOD, RIPK4, RIT1, RTN4IP1, RWDD2A, S100A11, S100A2, SACK1G, SACK1H, SDC1, SDE2, SDR16C5, SEMA4B, SFN, SH3BGRL3, SHROOM3, SIRT5, SIX4, SLC11A2, SLC14A1, SLC22A23, SLC22A4, SLC25A12, SLC25A43, SLC4A11, SLITRK4, SPINT1, SPINT2, SRD5A1, STAP2, STARD5, STRBP, SUCLA2, SULF2, SYTL1, TARS3, TATDN3, TBC1D2, TECRL, TFAP2A, TFAP2C, TGFA, TIAM1, TLE3, TMED3, TMEM45A, TMEM54, TOP1, TPD52, TPM4, TPST2, TRIM29, TRMT1L, TUFT1, TWF1, TXN, UBE2D1, UGCG, UPP1, WWC1, XPO4, ZBED2, ZIK1, ZNF44, ZNF502, ZNF557, ZNF808

Column: Table1.xlsx-Green-gene
Caption: Click here for additional data file
Genes (95): ACE2, ADAMTS15, APOL1, APOL4, ASCL2, BATF2, BST2, BTN3A3, C2orf76, CALHM6, CFB, CMPK2, CXCL10, CXCL11, CXCL9, DDX60, DHX58, EPSTI1, FBXO6, GBP1, GBP3, GBP5, GSDMD, HERC5, HIC2, HLA-B, HLA-E, HLA-F, HLA-G, IDO1, IFI27, IFI35, IFI44, IFI44L, IFI6, IFIH1, IFIT1, IFIT2, IFIT3, IFIT5, IFNG, IL15RA, IL7, IRF1, IRF7, IRF9, ISG15, ISG20, KYNU, LAG3, LAP3, LGALS3BP, LY6E, LYPD1, MX1, MX2, NLRC5, NMI, OAS1, OAS2, OAS3, OASL, PAPLN, PARP12, PARP14, PARP9, PLA2G7, PSMB8, PSMB9, RIGI, RNF213, RSAD2, RTP4, RUNX3, SAMD9L, SCO2, SLC15A3, SLFN5, SOCS1, SP100, SP110, TAP1, TAPBPL, TDRD7, TLR3, TOR1A, TRIM21, TRIM22, TRIM69, TYMP, UBE2L6, USP18, WARS1, XAF1, ZBP1

Column: Table1.xlsx-Greenyellow-gene
Caption: Click here for additional data file
Genes (85): ADAM23, ALG5, ALOX15B, APOBEC4, ARFGEF3, ART4, C11orf87, CA8, CAPSL, CBY3, CC2D2A, CCL25, CHRNA3, CHRNA5, CLEC1A, CLN6, CNKSR2, COX10, DEFB129, DYNC1I1, EFHC2, EGFR, ELL2, ERP27, ETV3, F11, FCRL1, GCSAM, IFNL2, IL23R, IL36B, ISL2, KCNH8, KLHL4, L3MBTL4, LAIR2, LHX9, LRRC55, MAGI1, MAMLD1, MROH2A, MUSK, NAALADL2, NTN1, OPRM1, OR8G1, PAK3, PIGL, PMPCB, POLR3A, POLR3B, PRSS12, PRXL2C, PSG5, RAP2A, RASSF8, RND2, RNF126, ROCK1, RPS6KA6, SAGE1, SCUBE3, SERINC2, SLC12A5, SLCO1A2, SMR3B, SNAP25, SNX19, SOX1, SRD5A3, SSH2, SYNPR, TADA1, TIA1, TMEM31, TTC6, TXLNA, UBE2W, USP42, WDR62, ZKSCAN8, ZNF117, ZNF214, ZNF334, ZNF442
